Source: Rummagene, which extracts columns of genes from supplementary tables. Genes are given as human symbols even where the study used another organism, and not in the table's order.

Genes (11): KMT2D LRP1B ADGRB3 SETD2 NOTCH1 TP53 NF1 NTRK1 RBM10 ATM APC
Column: tlcr-13-11-3067-supplementary.pdf-1-Unnamed_0

Genes (11): MGA HRAS AKT1 CREBBP MLH1 ALK PDGFRA PTPRD PKHD1 ERBB2 DDR2
Column: tlcr-13-11-3067-supplementary.pdf-2-Unnamed_0

Genes (11): RUNX1T1 ERBB4 STK11 KIT PIK3R1 ROS1 MET FGFR2 PIK3CG TSC1 RET
Column: tlcr-13-11-3067-supplementary.pdf-3-Unnamed_0

Genes (11): FGFR1 TNFAIP3 PIK3CA CTNNB1 EPHA5 ARID1A FGFR3 KEAP1 BRAF MYC RASSF1
Column: tlcr-13-11-3067-supplementary.pdf-4-Unnamed_0

Genes (11): FHIT CDKN2A KDR CDKN2B GRM8 MAP2K1 FBXW7 ADGRB3 SMARCA4 RB1 AMER1
Column: tlcr-13-11-3067-supplementary.pdf-5-Unnamed_0

Genes (6): PIK3R2 NRAS NTRK2 RARB NTRK3 U2AF1
Column: tlcr-13-11-3067-supplementary.pdf-6-Unnamed_0

Paper: PMC11632430
